Source: Rummagene, which extracts columns of genes from supplementary tables. Genes are given as human symbols even where the study used another organism, and not in the table's order.

Genes (9): CASP3 CAT GPX4 GAPDH CASP8 BAX PRDX3 SOD2 BCL2L1
Column: OMCL2020-6046013.nxml--Gene
Caption: the primer and the size of the amplicon, of each gene, are listed in **Table 1**  Specific primer information used for quantitative real-time PCR (qRT-PCR) gene fragment amplificationGAPDHSOD2CASP3CASP8CATGPX4PRDX3BAXBCL2L1

Paper: PMC7704130
